Source: Rummagene, which extracts columns of genes from supplementary tables. Genes are given as human symbols even where the study used another organism, and not in the table's order.

Genes (78): CLIP4 ZFP82 LINGO3 VGLL2 AMER2 PPP1R16B NPBWR1 FGF2 KRT7 GABBR2 ZNF529 SDK1 PAQR9 MLH1 ZNF804A JAM2 HOXB4 PLXNC1 LONRF2 SEPTIN9 CLEC2L GFRA2 UBE2QL1 AKR1B1 ITGA9 ZNF536 KRABD3 JAM3 SPX ABCB1 CSMD2 KCNK9 CTNND2 WNT2 PPP2R2B HPSE2 NRCAM ZNF385B ALOX5 RUBCNL POU3F1 CD34 FGF3 MATK APBB1IP PRKCB USP44 ZEB2 IRF4 WNT6 TFPI2 DAB1 C9orf50 CHST11 IKZF1 SOX5 ZSCAN12 BEND4 PREX1 CREB3L1 OPCML ZNF671 FGF14 LIFR CPEB1 CPXM1 KCNQ5 ASCL1 SFMBT2 CUX2 AJAP1 ELOVL2 SLC9A3 ITGA4 DLGAP2 PTPN5 EVX2 ELOVL4
Column: mmc1.xlsx-Sheet1-Unnamed_10

Paper: PMC13505419
